Gene lists read by software from the paper's tables and supplementary files (Rummagene). Names were converted to human gene symbols, whatever the organism studied; row order is not kept.

Genes (18): ADGRL3 OAS3 COL6A3 NCR3 TMOD4 GIT2 NFKBIL1 VPS33B PLCB2 CCDC63 TCHP MUC17 ZNF77 MOB3C COL6A5 OR52E4 CXCL8 MARCHF1
Column: ijmm-42-05-2415.nxml--Gene
Caption: GTPase activity (GIT2), protein transport (VPS33B), NF-κB signaling (NFKBIL1), and lectin receptor signaling (MUC17) (**Table XVI**)  Gene Ontology analysis of the 18 genes identified in the present studyMOB3CTMOD4COL6A3ADGRL3CXCL8MARCH1OR52E4TCHPGIT2CCDC63OAS3PLCB2VPS33BZNF77COL6A5NFKBIL1NCR3MUC17

Genes (10): MARCHF1 MOB3C PLCB2 NFKBIL1 TMOD4 CXCL8 COL6A3 VPS33B NCR3 COL6A5
Column: ijmm-42-05-2415.nxml--Gene_chr_locus

Paper: PMC6192728
